Paper: PMC6734250
Gene lists read by software from the paper's tables and supplementary files (Rummagene). Names were converted to human gene symbols, whatever the organism studied; row order is not kept.

Column: 12969_2019_Article_367.nxml--Unnamed_0
Caption: cumulative joint count at baseline. M-ficolin was positively correlated to the ESR levels (Table **3**)  Correlation between disease activity and lectin levels at baseline and 17-years of follow-upESRMBLH-ficolinM-ficolinCL-K1MASP-1MASP3
Genes (5): ESR1 FCN1 FCN3 MASP1 MBL2
